Source: Rummagene, which extracts columns of genes from supplementary tables. Genes are given as human symbols even where the study used another organism, and not in the table's order.

Genes (5): LYPLAL1, MBOAT7, GCKR, TM6SF2, PNPLA3
Column: JOIM-283-356-s001.docx-5-Gene; JOIM-283-356-s001.docx-6-Table_S7_Weights_used_in_GRS_construction_in_DHS
Caption: 1, and additional details concerning the study design are provided in Supporting information (Data **S1**)  Data S1. Supplementary methods. Data S2. Supplementary results. Table S1. Noninvasive fibrosis scores tested in the DHS for association with hepatic fat content. Table S2. Coefficient used to develop genetic risk scores (GRS) applied in the study cohorts (full models and sensitivity analysis conducted by removing one genetic variant at time). Table S3. Association of genetic variants included in the GRS (PNPLA3 rs738409 I148M, TM6SF2 rs58542926 E167K, GCKR rs1260326 P446L, and MBOAT7 rs641738) with liver damage and clinical parameters epidemiologically associated with NAFLD, in the LBC (N = 1515), SOS (N = 3329), and DHS (N = 4570). Estimates of β variant‐feature are reported for adjusted models. Table S4. Causal effect estimates of hepatic fat content, as evaluated by instrumental regression analysis by the 2SLS method, on metabolic and hepatic correlates of NAFLD in the LBC (n = 1515 at risk of NASH) and the DHS (n = 2736 from the general population). Table S5. Sensitivity analyses of IV regression analysis evaluating the causal role of hepatic fat on the hepatic and metabolic NAFLD features in the study cohorts with alternative GRS excluding one genetic risk variant per time. Estimate of causality ‐ β coefficient ‐ (95% confidence intervals) and P values are reported for adjusted models. Table S6. Associations of steatogenic variants with ICD‐code defined liver endpoints in 408 455 participants from UKBiobank. Table S7. Weights used in GRS construction in DHS. Table S8. Impact of the LYPLAL1 rs12137855 variant on hepatic and metabolic features of NAFLD in the DHS. Estimate of βvariant‐feature are reported for adjusted models. Table S9. Association of genetically determined hepatic fat with liver damage and metabolic features, using alternative GRS‐S1 and GRS‐S2. Table S10. Sensitivity analysis: causal effect estimates of hepatic fat content on hepatic and metabolic correlates of NAFLD in the LBC, stratified by modality of recruitment (Hepatology clinics vs. Bariatric surgery centers) in the LBC. Table S11. Causal effect estimates of hepatic fat content on hepatic and metabolic correlates of NAFLD in the DHS, stratified by ethnicity. Figure S1. Schematic representation of the principles of Mendelian randomization. Figure S2. Frequency distribution of the number of risk variants for hepatic fat accumulation in PNPLA3, TM6SF2, GCKR, and MBOAT7 carried by each individual in the LBC, SOS, and in the DHS. Figure S3. Comparison of the impact of the evaluated common risk variants in PNPLA3, TM6SF2, GCKR, and MBOAT7 on steatosis grade vs. fibrosis stage in the LBC by ordinal regression analysis. Figure S4. Comparison of the impact of the evaluated common risk variants in PNPLA3, TM6SF2, GCKR, and MBOAT7 on hepatic fat content vs. other liver diseases (ICD9‐K76, including NAFLD) in the UKBiobank (n = 408 455). Beta coefficients and 95% confidence  [...]

Paper: PMC5900872
